Gene lists read by software from the paper's tables and supplementary files (Rummagene). Names were converted to human gene symbols, whatever the organism studied; row order is not kept.

Genes (298): ABCB11, ABRAXAS1, ABRAXAS2, ACD, AIP, AKT1, ALK, ANKRD26, APC, APEX2, AR, ATM, ATR, ATRIP, AURKB, AXIN2, BAP1, BARD1, BLM, BMPR1A, BRAT1, BRCA1, BRCA2, BRIP1, BRSK1, BUB1B, CASP8, CBL, CCDC170, CCNB1, CCNE1, CCNH, CD9, CDC73, CDH1, CDK4, CDKN1B, CDKN1C, CDKN2A, CDKN2B, CEBPA, CEP57, CETN2, CFTR, CHEK1, CHEK2, CLK2, COL7A1, CTNNA1, CTNNB1, CTR9, CUL7, CUL9, CYLD, CYP17A1, CYP1B1, CYP21A2, DDB1, DDB2, DDX11, DICER1, DIS3L2, DKC1, DMC1, DOCK8, DUT, EGFR, ELANE, EME2, ENDOV, EPCAM, EPHB2, ERBB2, ERCC1, ERCC2, ERCC3, ERCC4, ERCC5, ERCC6, ESR2, ETV6, EXT1, EXT2, EZH2, FAH, FANCA, FANCB, FANCC, FANCD2, FANCE, FANCF, FANCG, FANCI, FANCL, FANCM, FAS, FASLG, FGF10, FGFR3, FH, FLCN, FOCAD, GATA2, GBA1, GEN1, GHSR, GJB2, GPC3, GTF2H1, GTF2H2, GTF2H3, GTF2H4, HABP2, HFE, HMBS, HNF1A, HOXB13, HRAS, HUS1, IDH1, IDH2, INHBA, ITK, KAT5, KDM5A, KDM5B, LEPR, LIG1, LIG3, LIG4, LRP6, MAP2K7, MAP3K1, MAP3K6, MAX, MBD4, MCAT, MDC1, MDH2, MEN1, MET, MGMT, MITF, MLH1, MLH3, MMS19, MNAT1, MPG, MRE11, MSH2, MSH3, MSH4, MSH5, MSH6, MSR1, MTAP, MTHFR, MUS81, MUTYH, NBN, NEDD8, NEIL1, NEIL2, NEIL3, NF1, NF2, NOTCH2, NQO1, NSD1, NTHL1, OGG1, PALB2, PALLD, PARP1, PAX5, PBRM1, PCNA, PDGFRA, PER1, PHOX2B, PIF1, PIK3CA, PINK1, PMS1, PMS2, PNKP, POLB, POLD1, POLE, POLG, POLH, POLL, POLM, POLQ, POT1, POU6F2, PPFIBP2, PRF1, PRKAR1A, PRKDC, PRKN, PRSS1, PTCH1, PTEN, PTPN11, PTPN12, RAD1, RAD18, RAD21, RAD23A, RAD23B, RAD50, RAD51, RAD51B, RAD51C, RAD51D, RAD52, RAD54B, RAD54L, RAD9A, RAD9B, RASAL1, RB1, RECQL4, RECQL5, RET, RHBDF2, RIF1, RNF168, RNF4, RNF8, RPA1, RPA2, RPA3, RPA4, RPS20, RTEL1, RUNX1, SARDH, SBDS, SDHA, SDHAF2, SDHB, SDHC, SDHD, SEC23B, SEMA4A, SERPINA1, SETX, SH2D1A, SHPRH, SLC25A13, SLC60A2, SLX4, SMAD4, SMAD9, SMARCA4, SMARCAL1, SMARCB1, SMARCE1, SMUG1, SOS1, SPINK1, SPO11, STAT3, STK11, SUFU, TDG, TDP1, TERF2IP, TERT, TGFBR1, TMEM127, TNFRSF10A, TNFRSF10B, TNFRSF10C, TNFRSF10D, TOPBP1, TP53, TREX2, TSC1, TSC2, TSHR, UBE2T, UNG, UROD, VHL, WAS, WRN, WT1, XPA, XPC, XRCC1, XRCC2, XRCC3, XRCC4, YAP1, ZNF217
Column: mmc2.docx-0-sTable_1_High-penetrant_genes_HPGs_analyzed_in_the_next-generation_sequencing_panel
Caption: targeted NGS panel targeting 355 HPGs and 23 SNPs associated with lung cancer risk (**Online Data Supplement**)  Online Data Supplement

Paper: PMC9801288
